Paper: PMC11217270 (part 2 of 2)
Gene lists read by software from the paper's tables and supplementary files (Rummagene). Names were converted to human gene symbols, whatever the organism studied; row order is not kept.

Column: 41598_2024_65945_MOESM2_ESM.xlsx-Cl10-gene_name
Genes (1466): AADACL3, AASS, ABAT, ABCA12, ABCA4, ABCB5, ABCC9, ABCG2, ABHD12B, ABLIM3, ACHE, ACOT11, ACOT4, ACOX2, ACOX3, ACOXL, ACP3, ACP5, ACRBP, ACSL5, ACSM3, ACTA2, ACTBL2, ACTL10, ACTRT3, ACY3, ADA, ADAM19, ADAM20, ADAM28, ADAMTS15, ADAMTS2, ADAMTS20, ADAMTS3, ADAMTS7, ADAMTSL3, ADAMTSL4, ADGRF1, ADGRF4, ADGRL2, ADGRL3, ADORA1, ADPRH, AFAP1, AGBL2, AGMAT, AGPAT4, AJM1, AK7, AK8, AKAP5, AKR1B10, AKR1B15, ALG10B, ALK, ALOX15B, ALPG, ALPK1, ALPK2, ALPP, ANK1, ANKK1, ANKMY2, ANKRD1, ANKRD2, ANKRD44, ANO2, ANTXR2, ANXA2R, ANXA3, ANXA6, AP3S2, AP4S1, APCDD1, APCDD1L, APOBEC3B, APOBEC3G, APOBEC3H, APOD, ARAP2, ARC, AREG, ARHGAP18, ARHGAP22, ARHGEF25, ARHGEF26, ARID5B, ARL14EPL, ARL9, ARMC5, ARNT2, ARRB1, ARTN, ASCL2, ASIC1, ASIC4, ASNS, ATF4, ATF5, ATG16L2, ATOH8, ATP1A3, ATP5MC2, ATP5ME, ATXN7, AVEN, AVPR2, B3GLCT, B3GNT7, B4GALNT2, B4GALNT4, BAAT, BAIAP3, BAMBI, BCAS3, BCDIN3D, BCL2L10, BCLAF1P2, BCORL1, BDH1, BDKRB1, BEGAIN, BIK, BLNK, BLVRA, BMP2, BMPER, BOC, BORCS7, BRPF3, BTG4, BTK, C10orf67, C12orf60, C17orf58, C1GALT1, C1QL4, C1S, C1orf94, C2CD4A, C7orf57, C8G, C8orf88, CACNA1E, CACNA1F, CACNA1G, CACNA1H, CACNA2D1, CACNA2D3, CADM1, CALCRL, CAP2, CAPS2, CARD10, CARD6, CARD9, CARNS1, CASP10, CATSPERB, CAVIN2, CAVIN4, CBX7, CBY1, CBY2, CCBE1, CCDC110, CCDC126, CCDC149, CCDC166, CCDC169, CCDC171, CCDC177, CCDC184, CCDC191, CCDC33, CCDC80, CCDC86, CCL17, CCL2, CCL22, CCL26, CCL5, CCN1, CCN2, CCND2, CCNE2, CCNO, CCRL2, CCZ1B, CD163L1, CD177, CD24, CD55, CD70, CD72, CD96, CDC42BPG, CDC42EP1, CDC42EP3, CDH23, CDH5, CDHR1, CDK5R2, CDK6, CDO1, CEACAM5, CECR2, CELSR3, CEND1, CENPH, CETP, CFAP144, CFAP410, CFAP44, CFAP45, CFH, CFHR3, CGB8, CHAC1, CHCHD10, CHCHD2, CHEK2, CHFR, CHLSN, CHN1, CHRD, CHRM4, CHRNA9, CHST1, CILP2, CIMAP1C, CIMIP2B, CLCA2, CLDN1, CLDN9, CLEC1A, CLEC7A, CLEC9A, CLIC2, CLMN, CMPK2, CMTM8, CNTN2, CNTNAP2, COL13A1, COL16A1, COL24A1, COL28A1, COLGALT2, COX6B2, COXFA4, CPA4, CPA5, CPE, CPLANE1, CPM, CPSF7, CPVL, CRACD, CRB2, CREB3L3, CRIP2, CRLF1, CRLF2, CRMP1, CROT, CRYAB, CRYBB3, CRYBG2, CRYGS, CSAG2, CSDC2, CSF1, CSF2, CSPG4, CX3CL1, CXCL14, CXCL8, CYCS, CYFIP2, CYGB, CYP17A1, CYP1B1, CYP26A1, CYP27B1, CYP27C1, CYP2B6, CYP2D7, CYP3A7, CYP4B1, CYS1, CYTH4, DACT1, DAPK1, DBP, DCAKD, DCBLD1, DCHS1, DCP1B, DCST2, DDIT3, DDIT4, DDX60, DEMA1, DEXI, DGKA, DGKQ, DHFR, DHRSX, DIO2, DIO3, DKKL1, DLC1, DLG4, DLG5, DLK1, DLX1, DLX2, DLX3, DMBT1, DMC1, DMGDH, DNAH6, DNAJA1, DNAJC22, DNAJC6, DNAL4, DNASE1L2, DNM1, DOCK2, DOCK3, DOCK8, DOCK9, DOK3, DPF3, DPH5, DPP6, DPY19L1, DRAM1, DSG4, DTX1, DUSP18, DUSP2, DUSP6, DYNC1I1, DYNC2LI1, E2F1, E2F5, EBF4, ECI2, ECM2, ECT2, EDAR, EDIL3, EDN1, EFCAB5, EFNB3, EHD1, EHHADH, EIF2A, EIF3CL, ELAVL2, ELFN1, EME1, EME2, EMID1, EML2, EMP3, EMX2, EN1, ENC1, ENPP1, EOMES, EPC2, EPHA4, EPHX4, EPOR, ERICH2, ERMARD, ERN1, ERO1B, ESPN, ESPNL, ESRRB, EVA1A, EXOC3L4, EXOG, FADS2, FAIM, FAM111A, FAM111B, FAM131C, FAM13B, FAM151A, FAM167A, FAM174B, FAM209B, FAM20C, FAM220A, FAM221A, FAM222A, FAM227A, FAM86B1, FAM86B2, FAT1, FAT3, FAT4, FBXL5, FBXO16, FBXO24, FBXO36, FBXO39, FBXO48, FCGBP, FCHO1, FDXR, FEN1, FER1L5, FER1L6, FERMT1, FEZ1, FGD3, FGF13, FGF19, FGF22, FGFBP1, FGFR2, FGFR4, FGFRL1, FHOD3, FILIP1L, FJX1, FKBP11, FKBP14, FKBP7, FLG, FLRT1, FLRT2, FLRT3, FLT4, FN1, FN3K, FNDC4, FOS, FOXD3, FOXD4, FOXF2, FOXP2, FOXP3, FOXQ1, FRA10AC1, FRK, FRMD3, FRMD8, FRMPD1, FRY, FSCN1, FSTL4, FUS, FUT3, FYB1, FZD1, FZD4, GAA, GAB2, GABRA3, GABRE, GAK, GALK1, GALNT12, GARIN1A, GARIN2, GATA2, GATA6, GBP1, GBP5, GCNT2, GCOM1, GDF15, GDPD1, GFPT2, GGT6, GJA3, GJB6, GJB7, GJC2, GKAP1, GLDC, GLI1, GLRA3, GLS, GLYATL1, GLYATL2, GM2A, GNG11, GNG13, GNRHR, GPC2, GPLD1, GPM6A, GPM6B, GPR137C, GPR155, GPR15LG, GPR162, GPR37, GPR63, GPR68, GPRASP1, GPSM3, GPX3, GRAMD2B, GRAP, GRB10, GREB1L, GREP1, GRID2IP, GRIK2, GRK7, GSDMB, GSDME, GSTA4, GSTM3, GUCA1B, GUCY2D, GULP1, H1-0, H1-10, H2AC13, H2AC19, H2AC20, H2AC25, H2BC12, H3C10, H4C8, H4C9, HAAO, HACD4, HAND2, HAPLN2, HAS2, HAUS3, HCAR2, HCAR3, HCN4, HDAC9, HEATR4, HECW2, HEPHL1, HES7, HHIPL1, HHIPL2, HIPK3, HMCN1, HMGCL, HMGCLL1, HMMR, HOXA1, HOXA11, HOXA2, HOXA9, HOXB8, HOXC13, HOXD8, HPCA, HPCAL4, HPDL, HPGD, HPS3, HPS4, HR, HRH2, HRNR, HS3ST3A1, HS3ST3B1, HS3ST5, HSD17B8, HSPA12B, HSPA1A, HSPA1B, HSPA2, HSPA8, HSPB9, HTRA1, HUNK, HYDIN, ICA1, ICAM1, IFFO2, IFI27, IFNL1, IFNL3, IFT27, IFT38, IFTAP, IGF2BP3, IGFBP3, IGFBP5, IGFBP6, IGFL1, IGFL2, IGFL3, IGFL4, IGSF11, IKBKE, IKZF2, IKZF3, IL11, IL12RB2, IL1A, IL1B, IL1R1, IL1RN, IL20RB, IL24, IL2RB, IL32, IL33, IL7R, ILDR1, IMMP2L, INA, INHBB, INHBE, INSL3, INSM1, INSYN2B, IQCH, IQCM, IQCN, IRS2, ISL2, ISM1, ITGA5, ITGA7, ITGAM, ITGB6, ITGBL1, ITPR2, IVL, JAK3, JAZF1, JPH2, JUN, KANK1, KCND3, KCNG3, KCNH2, KCNH3, KCNJ4, KCNK13, KCNK15, KCNK3, KCNMB4, KCNQ4, KCP, KCTD16, KDM4D, KIAA0319, KIAA0825, KICS2, KIF17, KIF21B, KIF26B, KIRREL2, KITLG, KIZ, KLF1, KLF15, KLF9, KLHDC7A, KLHL30, KLK1, KLK5, KMO, KPLCE, KRT1, KRT16, KRT3, KRT33A, KRT33B, KRT34, KRT37, KRT4, KRT74, KRT75, KRT78, KRT79, KRT8, KRT81, KYNU, L3MBTL3, LAMA4, LAMB4, LARGE2, LASP1NB, LBH, LCA5, LCA5L, LCE3D, LCORL, LDB3, LEKR1, LETMD1, LGALS1, LGALS2, LGALS7B, LGALS9, LHX3, LILRB3, LIMCH1, LIMD2, LIPG, LIX1L, LKAAEAR1, LMBR1L, LMLN, LMTK1, LONRF1, LONRF3, LPAR6, LRFN1, LRFN2, LRG1, LRP4, LRPAP1, LRRC73, LRRC9, LSAMP, LSP1, LTB, LYAR, LYLDT1, LYNX1, LYPD1, LZTS1, MAF, MALSU1, MALT1, MAML3, MAN2B2, MANSC4, MAP2, MAP2K6, MAP3K15, MAP3K5, MAPK15, MAPT, MARCHF3, MARCHF4, MARCHF9, MARVELD3, MATN2, MC4R, MCAM, MCF2L2, MCHR1, MCMDC2, MDK, MECOM, MED12L, MEF2C, MEGF10, MEGF11, MEIOB, METRNL, METTL25, MEX3A, MFAP2, MFAP3L, MFAP4, MFAP5, MFHAS1, MFNG, MGAM, MGAT4A, MGLL, MIOX, MITF, MLC1, MLF1, MMP1, MMP10, MMP11, MMP13, MMP19, MMP25, MPPED2, MRAS, MRFAP1, MRPS24, MSR1, MSRA, MSX1, MT-ND3, MTHFD1L, MTURN, MUC5B, MX1, MX2, MYADM, MYCBPAP, MYL5, MYLK4, MYO15B, MYO1F, MYO1G, MYO7B, MYOM3, MYT1, NAB2, NACAD, NANOS1, NAT1, NAT2, NBEA, NBPF10, NCAM1, NCAPG, NCKAP5, NCOA5, NEB, NEBL, NECAB1, NECTIN3, NECTIN4, NEDD9, NELFA, NELL2, NEU4, NEXN, NFASC, NFE2, NFE2L3, NFIA, NGEF, NICOL1, NIPAL2, NIPSNAP2, NKAIN1, NKD2, NKX2-8, NKX3-2, NKX6-1, NLGN4X, NLRC5, NMB, NMNAT2, NMNAT3, NNAT, NOG, NOTCH3, NOTUM, NOVA2, NOX5, NPIPB2, NPNT, NPSR1, NPTX1, NPY1R, NR2F1, NR2F2, NR4A1, NRIP3, NRN1, NRXN2, NSG1, NT5C2, NT5M, NTF3, NTN3, NTN5, NTRK1, NUAK1, NUDT1, NUDT11, NUPR1, NUTM2F, NXPH2, NXPH3, NXPH4, OASL, ODAD4, OGDH, OLFML3, OMD, ONECUT1, ONECUT3, OR2H2, OSBP2, OSBPL6, OSGIN1, OTUB2, OTULINL, OXLD1, OXTR, P2RY1, P4HA1, PAAF1, PAGR1, PALD1, PALMD, PAMR1, PAN2, PAPPA, PARD3B, PARP14, PARVA, PARVB, PATL2, PCDHGA5, PCDHGA6, PCK2, PCNT, PCSK1, PCSK4, PCSK6, PDCD1LG2, PDE1C, PDE4A, PDE4D, PDE9A, PDGFA, PDGFC, PDGFRL, PDZD4, PDZD7, PFN2, PGBD5, PGLYRP3, PGLYRP4, PHACTR3, PHF21B, PHKG1, PHLDA1, PHLPP2, PI3, PIGV, PIK3AP1, PIK3IP1, PIR, PITPNM3, PITX3, PKDREJ, PKNOX2, PLA2G4A, PLA2G4F, PLA2G6, PLAGL1, PLCE1, PLCG2, PLCH1, PLCL1, PLD1, PLEKHA4, PLEKHA6, PLEKHA8, PLEKHG1, PLEKHO1, PLK2, PLOD2, PLPP4, PLSCR4, PLXDC2, PLXNA4, PMEL, PMP22, PMS2, PNCK, PNPLA5, POLG2, POLR3G, POLR3GL, POM121L2, POU6F1, PPIL6, PPM1E, PPM1H, PPM1J, PPOX, PPP1R3G, PPP2R2B, PPP2R2C, PRAG1, PRDM8, PRICKLE2, PRKAR2B, PRODH, PROM2, PRPH, PRR14L, PRR15L, PRR16, PRR19, PRR22, PRRG2, PRRT1, PRRT4, PRSS8, PRUNE2, PSAT1, PSD2, PSG1, PSG4, PSG5, PSG6, PSG9, PSMB10, PSMG3, PSPH, PSTK, PSTPIP1, PTDSS1, PTGS1, PTGS2, PTHLH, PTP4A3, PTPRH, PTPRZ1, PXK, PYCR1, PYY, QTGAL, R3HDM2, RAB17, RAB19, RAB28, RAC2, RAC3, RAD21L1, RADIL, RADX, RAET1G, RAET1L, RAI14, RAMP1, RAPGEF3, RASA4, RASA4B, RASD1, RASD2, RASGEF1B, RASGRF1, RASGRF2, RASGRP3, RASL10A, RASSF10, RBAK, RBM20, RBM4B, RBMS3, RBP7, RCAN1, RDM1, RECQL5, RELN, REP15, RET, RFLNA, RFPL3, RFTN1, RGL1, RGS11, RGS17, RGS5, RGS9, RHCE, RHCG, RHEBL1, RHOBTB1, RHOBTB3, RIMBP2, RIN2, RIOX1, RMND1, RNASE7, RNASET2, RND3, RNF150, RNF175, RNF212, RNF216, RNF224, RNF227, RNFT1, ROBO4, ROR1, RORB, ROS1, RPA3, RPL38, RPL41, RPTN, RRAGD, RSAD2, RSPH3, RTKN2, RTN1, RTP3, RUMY1, RUMY2, RUMY3, RUMY4, RUNDC3A, RXRG, RYR3, S100A8, S100A9, S100P, SACK1A, SALL2, SALL4, SAMD11, SAMD5, SATB1, SATB2, SAXO4, SAXO5, SCARF2, SCCPDH, SCGB3A2, SCN1B, SCN3A, SCNN1A, SCNN1B, SCNN1G, SCUBE1, SDCBP2, SEL1L3, SEMA3C, SEMA6A, SERPINB1, SERPINB3, SERPINB4, SERPINF1, SERPINI1, SERTAD4, SESN2, SESTD1, SETBP1, SFI1, SFTPD, SH2D3C, SH3BP1, SH3BP2, SH3TC1, SH3TC2, SHANK1, SHISA8, SHISAL1, SHOC1, SHOX2, SIAH2, SIPA1L1, SIRPB2, SLC12A2, SLC12A3, SLC13A4, SLC15A2, SLC15A3, SLC16A2, SLC16A3, SLC16A5, SLC16A7, SLC1A3, SLC22A17, SLC22A2, SLC22A3, SLC25A21, SLC25A27, SLC25A45, SLC25A48, SLC29A2, SLC29A3, SLC29A4, SLC2A13, SLC2A4, SLC34A3, SLC35E4, SLC38A4, SLC39A1, SLC43A1, SLC43A3, SLC45A1, SLC45A3, SLC47A1, SLC47A2, SLC4A11, SLC4A5, SLC5A4, SLC5A5, SLC6A12, SLC6A15, SLC6A2, SLC7A1, SLC7A11, SLC7A4, SLC7A7, SLC9A2, SLCO4A1, SLFN12, SLFN12L, SLPI, SLURP1, SMAD6, SMAD7, SMC1B, SMIM10L2A, SMIM32, SMN1, SMOC1, SMOC2, SNAP25, SNCA, SNCB, SNCG, SNX10, SNX15, SOAT2, SOBP, SOCS3, SOST, SOX2, SOX5, SP6, SP8, SP9, SPATA17, SPATA31H1, SPESP1, SPINK6, SPMIP4, SPNS2, SPOCK2, SPOCK3, SPP2, SPRR1A, SPRR1B, SPRR2D, SPRR2E, SPRR3, SPRR4, SPRY3, SPSB3, SPTLC3, SRPX, SRPX2, SRRM3, SSTR2, SSUH2, ST3GAL1, ST3GAL3, ST8SIA4, STAC3, STC2, STK31, STOX1, STRADA, STS, SULT1C2, SULT4A1, SUMF2, SUN1, SUN3, SUSD2, SYCP2, SYK, SYNDIG1L, SYNE2, SYNE3, SYNGR2, SYNGR3, SYNM, SYT11, SYT12, SYT16, SYT3, SYT6, SYTL2, SYTL3, TACR1, TAS1R3, TAS2R19, TBC1D10C, TBC1D23, TBCD, TBX19, TBX2, TBX20, TBX4, TBX6, TCEA3, TCHH, TCTA, TCTN1, TDRD5, TEK, TEKT1, TEKT2, TENT5B, TEX15, TEX19, TFB1M, TG, TGFB2, TGFBI, TGFBR2, TGM5, TH, THAP2, THBS2, THBS4, THRB, TIAM2, TIGD2, TIMP3, TIPARP, TLCD3B, TLX1, TMC1, TMC4, TMC6, TMC8, TMEFF1, TMEM106B, TMEM116, TMEM121B, TMEM125, TMEM128, TMEM139, TMEM175, TMEM198, TMEM205, TMEM217, TMEM225B, TMEM231, TMEM38A, TMEM63C, TMEM74, TMEM74B, TMEM92, TMPRSS13, TMPRSS3, TMPRSS4, TMSB10, TMT1A, TNFRSF18, TNFRSF21, TNFSF13, TNFSF15, TNIP2, TNNI3, TNNT3, TOE1, TOMM7, TOP3B, TOR4A, TP53I3, TPM1, TRABD2A, TRABD2B, TREM2, TREX2, TRHDE, TRIB3, TRIM22, TRIM54, TRIM6, TRIM71, TRIML2, TRMT9B, TRPM6, TRPV3, TRPV4, TRPV6, TSC22D3, TSKS, TSPAN13, TSPAN18, TSPOAP1, TTC28, TTC39A, TTLL1, TTLL11, TTLL6, TTYH1, TTYH3, TUBB4A, TUBB8, TUBE1, TULP1, TWIST1, U2SURP, UBA7, UBL3, ULBP1, ULBP2, UNC13D, UPP1, USP17L1, USP42, VASN, VCAN, VEGFD, VGF, VGLL1, VGLL3, VIM, VIT, VMO1, VMP1, VSNL1, VWC2, WARS1, WDR19, WDR27, WDR31, WFDC5, WFIKKN1, WFS1, WIPF3, WIPI1, WNT10B, WNT11, WNT5A, WSCD2, XAF1, XBP1, XDH, XKR5, XKRX, XPNPEP3, XTBD1, XYLT2, ZBED1, ZBED2, ZBTB1, ZBTB7C, ZC3H12D, ZC3H6, ZCRB1, ZDHHC21, ZDHHC23, ZDHHC4, ZEB1, ZFHX4, ZFP92, ZG16, ZKSCAN3, ZMAT5, ZNF12, ZNF25, ZNF367, ZNF423, ZNF428, ZNF467, ZNF488, ZNF516, ZNF518B, ZNF555, ZNF575, ZNF581, ZNF605, ZNF608, ZNF775, ZNF843

Column: 41598_2024_65945_MOESM3_ESM.xlsx-Hoja1-Gene
Genes (2422): AASS, ABAT, ABCA1, ABCA10, ABCA13, ABCA5, ABCC3, ABCC5, ABCG2, ABCG4, ABHD3, ABL2, ACADS, ACCS, ACER2, ACHE, ACKR3, ACO1, ACOX3, ACP7, ACSL4, ACSL5, ACTBL2, ACTR3C, ACY1, ADA, ADAD2, ADAM12, ADAM19, ADAM9, ADAMTS14, ADAMTS2, ADAMTS6, ADAMTS7, ADCY7, ADGRB2, ADGRF1, ADGRG2, ADGRG6, ADPRH, ADPRHL1, ADRA1B, AGAP6, AHCY, AHCYL1, AHNAK2, AIFM1, AK6, AKAP9, AKR1A1, AKR1B1, AKR7A2, AKT3, ALDH3A1, ALDH3A2, ALDH7A1, ALDOC, ALKBH7, ALMS1, ALOX12, ALPG, ALPK2, ALPK3, ALPL, AMIGO2, AMZ2, ANAPC15, ANAPC5, ANK1, ANK2, ANK3, ANKH, ANKLE1, ANKRD1, ANKRD12, ANKRD29, ANKRD33B, ANKRD34B, ANLN, ANPEP, ANTXR2, ANXA3, ANXA9, AOAH, AOX1, AP1AR, AP1M2, AP1S1, AP2S1, APBA1, APC, APCDD1, APEH, APLF, APOBEC3B, APOBEC3G, APOL1, APOL3, APOL6, APPL2, APRT, ARAP1, ARC, ARF5, ARHGAP11A, ARHGAP12, ARHGAP18, ARHGAP22, ARHGAP24, ARHGAP25, ARHGAP26, ARHGAP29, ARHGAP31, ARHGAP5, ARHGEF2, ARHGEF25, ARHGEF28, ARHGEF35, ARHGEF37, ARHGEF39, ARID3B, ARID4A, ARID4B, ARID5B, ARL13B, ARL14, ARL14EP, ARL2BP, ARL3, ARL4A, ARL4D, ARL5B, ARMH4, ARNT2, ARPIN, ARRDC3, ARRDC4, ARSI, ASAP1, ASB13, ASIC1, ASPG, ASPH, ASPM, ASS1, ATAD2, ATAD5, ATF1, ATF3, ATP11C, ATP13A3, ATP1A1, ATP1B3, ATP2A3, ATP2B1, ATP2B4, ATP5F1A, ATP5F1B, ATP5F1C, ATP5F1D, ATP5MC1, ATP5MC2, ATP5MC3, ATP5ME, ATP5PB, ATP8A2, ATPAF2, ATRNL1, ATRX, B2M, B3GALNT1, B3GLCT, B3GNT7, B4GALT4, B4GALT6, BACE1, BAG2, BARX2, BATF2, BAZ2B, BBC3, BBIP1, BBS10, BBS7, BBX, BCAM, BCAP29, BCAS4, BCAT2, BCL11A, BCL11B, BCL2L10, BCL7C, BCLAF1, BDH1, BDKRB1, BDNF, BDP1, BEND6, BEST1, BICD1, BICD2, BIRC2, BIRC3, BLK, BLTP1, BLZF1, BMI1, BMP2K, BMP4, BMP5, BMP7, BNC2, BOC, BOD1L1, BOP1, BPGM, BRAT1, BRCA1, BRCA2, BRD10, BRIP1, BRIX1, BTBD1, BTBD2, BTC, BTG3, BTN2A1, BTNL9, BZW2, C10orf88, C11orf86, C1GALT1, C1QBP, C1QTNF1, C1QTNF4, C1S, C1orf21, C1orf210, C1orf53, C20orf141, C21orf91, C2orf69, C3, C3orf52, C6orf62, C7orf57, CA2, CA5B, CA9, CAB39, CABYR, CACHD1, CACNA2D2, CADM4, CALB1, CALB2, CALCR, CAMK2N1, CAMK2N2, CAMKK1, CAMSAP3, CAPN1, CAPNS2, CAPS2, CARM1, CASD1, CASP10, CASP8AP2, CASTOR2, CAVIN2, CAVIN4, CBARP, CBR1, CBX2, CCAR1, CCBE1, CCDC112, CCDC122, CCDC14, CCDC15, CCDC150, CCDC167, CCDC174, CCDC18, CCDC186, CCDC3, CCDC66, CCDC74A, CCDC8, CCDC82, CCDC85A, CCDC88A, CCDC93, CCDC9B, CCL5, CCN5, CCN6, CCNB2, CCND1, CCNJ, CCNT2, CCNYL1, CCP110, CCPG1, CCRL2, CCS, CD163L1, CD177, CD22, CD274, CD2AP, CD55, CD70, CD83, CDC20, CDC42EP3, CDC42EP5, CDC5L, CDCA7L, CDH11, CDH13, CDH5, CDHR1, CDK14, CDK17, CDK18, CDK4, CDK6, CDKN2AIP, CDKN2B, CEACAM1, CEACAM19, CEACAM5, CEACAM6, CEBPZ, CEL, CELF2, CELSR2, CEMIP2, CENPE, CENPK, CENPQ, CEP120, CEP128, CEP135, CEP152, CEP162, CEP170, CEP290, CEP295, CEP43, CEP83, CEP85L, CEP95, CERK, CERS4, CETP, CFAP44, CFAP57, CFLAR, CGB5, CGB8, CHAC1, CHADL, CHCHD2, CHD1, CHD3, CHD9, CHIC1, CHLSN, CHML, CHMP2A, CHMP2B, CHN1, CHORDC1, CHRNA9, CHRNB4, CHST4, CIMAP1B, CIP2A, CIRSR, CITED4, CKAP2L, CKB, CLCA2, CLCF1, CLDN1, CLDN23, CLIC3, CLIP1, CLIP2, CLIP4, CLK1, CLK4, CLMB, CLMN, CLMP, CLOCK, CLSPN, CLTRN, CMBL, CMPK2, CMTM1, CNGB1, CNTNAP1, COL13A1, COL1A1, COL26A1, COL4A1, COL5A1, COL7A1, COMMD8, COMMD9, COPS2, COPZ2, COQ4, CORO1A, CORO1B, COX4I1, COX5A, COX5B, COX6B1, COX7A2, COX7B, COXFA4L3, CPA4, CPA5, CPAMD8, CPEB1, CPEB2, CPEB4, CPLANE1, CPNE1, CPZ, CREB5, CRIM1, CRISPLD2, CRLF1, CRLF2, CROCC, CRYBG2, CRYL1, CSDC2, CSF1, CSF2, CSGALNACT1, CSGALNACT2, CSRNP1, CSTA, CTDSP2, CTDSPL, CTSC, CTSO, CTSS, CUBN, CUX1, CUZD1, CWC22, CX3CL1, CXCL1, CXCL10, CXCL11, CXCL14, CXCL2, CXCL3, CXCL8, CXorf49, CYC1, CYGB, CYLD, CYP1A1, CYP1B1, CYP26A1, CYP2J2, CYP2S1, CYP4F3, CYP4V2, CYS1, CYTH4, DAB2, DAB2IP, DAGLA, DALRD3, DAPP1, DBP, DCAF11, DCAKD, DCBLD2, DCLK2, DCLRE1C, DCPH1, DCXR, DDAH1, DDB1, DDB2, DDIT3, DDN, DDX60, DDX60L, DEPTOR, DERA, DFFA, DGAT2, DGCR6L, DGKA, DHRS13, DHRS2, DHRS4L2, DKK3, DKKL1, DLG1, DLG4, DLK2, DLL4, DLX4, DLX5, DMRT2, DMRT3, DMRTA1, DNAAF3, DNAH12, DNAH14, DNAH17, DNAH5, DNAJB14, DNAJB9, DNAJC10, DNAJC2, DNAJC25, DNER, DNMT3B, DNPH1, DNTTIP2, DOCK11, DOCK2, DOCK8, DOK3, DOK4, DPF3, DPH3, DPH6, DRAM1, DSC3, DSE, DSEL, DSP, DTX3L, DUOX1, DUSP8, DUSP9, DYNLT3, DYSF, EBI3, EBPL, ECE1, ECI1, ECSIT, ECT2, EDA, EDAR, EDARADD, EDEM3, EDN1, EDRF1, EEA1, EEF1A2, EEF1B2, EEF1E1, EEF2, EEF2K, EFCAB5, EFNA3, EFNB1, EFR3B, EGR1, EGR2, EHF, EHMT2, EIF2AK2, EIF2D, EIF3C, EIF3F, EIF3I, EIF3K, EIF3L, EIF4B, EIF4E2, EIF4E3, EIF5A, EIF5AL1, ELAVL2, ELFN1, ELK3, ELMO3, ELOB, ELOVL6, EMB, EMP2, ENHO, ENO1, ENO3, ENTREP1, EOGT, EPB41L1, EPC1, EPC2, EPCAM, EPHB3, EPHX2, EPHX4, EPN1, EPN3, EPPK1, EPS8, EPSTI1, ERBIN, ERCC1, EREG, ERG, ERI1, ERI2, ERI3, ERO1A, ESAM, ESCO1, ESF1, ESPL1, ESPN, ESR1, ESRRB, ETFB, ETNK2, ETS1, ETV5, ETV7, EVA1A, EVC, EVI2B, EVI5L, EXOC3L4, EXOC5, EXOC6, EXPH5, EXTL3, EYA2, F3, FAM107B, FAM110C, FAM110D, FAM111A, FAM111B, FAM117A, FAM131C, FAM133B, FAM13C, FAM161A, FAM167A, FAM167B, FAM169A, FAM171A2, FAM216A, FAM228B, FAM241A, FAM43A, FAM43B, FAM53B, FAM76B, FAM78A, FANCB, FANCE, FANCG, FANCM, FAR2, FAS, FASN, FAT3, FAU, FBL, FBN1, FBXL8, FBXO30, FBXO32, FBXO36, FBXO39, FBXW10B, FBXW7, FBXW9, FCHO1, FCRLB, FDXR, FEM1C, FER, FERMT2, FEZ1, FGD3, FGD6, FGF2, FGFR2, FGFR3, FHL2, FIBP, FILIP1L, FITM2, FKTN, FLRT3, FN1, FNDC3A, FNDC3B, FOS, FOSB, FOXC2, FOXD4L1, FOXF1, FOXN2, FOXO3, FOXO4, FOXO6, FRAS1, FRAT1, FRMD3, FRMD5, FRMPD3, FRMPD4, FSCN1, FSD1L, FSTL1, FSTL3, FSTL4, FUT8, FYB1, FYN, G2E3, GAB2, GABARAPL1, GABRA3, GADD45A, GADD45B, GADD45G, GAL3ST4, GALNT15, GALNT6, GAMT, GAPDH, GARIN2, GASK1B, GAST, GATA6, GBE1, GBP1, GBP2, GBP3, GBP4, GBP5, GBP6, GCA, GCC2, GCLM, GCNT4, GCOM1, GDA, GDF11, GDF15, GDI2, GEN1, GET3, GFPT2, GFUS, GGT6, GHDC, GIMAP2, GIN1, GJB2, GJB6, GJB7, GJC1, GK, GLDC, GLI1, GLI2, GLIPR1, GLIS3, GLP2R, GLRX, GLRX2, GLS, GLTP, GLUD1, GLUD2, GLUL, GLYATL1, GM2A, GMFB, GMPR2, GNB1L, GNB4, GNG7, GNRH1, GOLGA4, GOLGA8B, GOLGB1, GOLM1, GORAB, GOT2, GP1BA, GPBP1, GPC1, GPER1, GPI, GPM6B, GPR132, GPR137C, GPR158, GPR15LG, GPR176, GPR180, GPR78, GPR87, GPRC5A, GPRC5B, GPRC5C, GPS1, GPSM3, GPX2, GPX3, GRAMD1B, GRAMD2B, GREB1L, GRIN2C, GRK5, GRM2, GRPR, GSAP, GSG1, GSKIP, GSR, GSTO1, GSTP1, GSTZ1, GTF2F2, GUCY1A2, GULP1, GXYLT2, GYS1, H1-10, H2AC20, H2BC13, H2BC15, H2BC18, H2BC21, H2BC26, H3C3, H4C15, H4C8, H6PD, HABP4, HACD4, HACL1, HACL2, HADH, HADHA, HAP1, HAS2, HAS3, HAUS3, HAUS6, HBEGF, HCAR2, HCN2, HCN4, HDAC5, HDAC9, HDGFL2, HECTD2, HECW2, HELQ, HELZ2, HEPHL1, HERC5, HERC6, HES2, HES4, HEY1, HGFAC, HHIPL2, HIC1, HILPDA, HK1, HKDC1, HLA-A, HLA-B, HLA-F, HLX, HMBS, HMCES, HMCN2, HMGA2, HMGCLL1, HMMR, HMOX1, HMX3, HNRNPA1L3, HOGA1, HOMER2, HOOK1, HOXB13, HOXB9, HR, HRAS, HRCT1, HRNR, HS1BP3, HS3ST3A1, HS3ST5, HSD17B10, HSH2D, HSPA2, HSPB1, HSPB8, HSPBP1, HSPH1, HTRA1, IBTK, ICAM1, ID2, ID3, IDH2, IDH3B, IDO1, IDS, IER3, IFFO2, IFI27, IFI35, IFI44, IFI44L, IFI6, IFIH1, IFIT1, IFIT2, IFIT3, IFIT5, IFITM1, IFNB1, IFNE, IFNL1, IFT122, IFT140, IFT74, IGFBP1, IGFBP2, IGSF1, IGSF3, IGSF9, IKBIP, IKBKE, IL11, IL12RB2, IL15, IL18R1, IL1A, IL1B, IL1R1, IL1RN, IL22RA1, IL23A, IL24, IL32, IL33R, IL36R, IL4I1, IL6, IL6ST, IL7R, IMPA2, IMPDH1, IMPDH2, ING3, INHBA, INHBB, INHBE, INPP4B, INSYN1, INSYN2B, INTS1, INTS6, IRAK2, IRF1, IRF2BPL, IRF7, IRF9, ISG15, ISG20, ISM1, ISOC2, ITGA1, ITGA2, ITGA5, ITGAM, ITGAV, ITGAX, ITGB3, ITGBL1, ITIH6, ITSN2, IVL, JADE2, JAG1, JAG2, JAK2, JAM2, JARID2, JCAD, JMJD1C, JUN, JUND, JUP, KANK1, KANK3, KANSL1L, KCNH3, KCNH4, KCNJ15, KCNK3, KCNMA1, KCNQ5, KCTD12, KDF1, KDM5C, KIAA0930, KIAA1586, KIAA1755, KIF15, KIF18A, KIF20B, KIF21A, KIF3C, KIF5C, KIFC3, KIN, KLC3, KLF13, KLF4, KLF6, KLHDC3, KLHDC7B, KLHDC8B, KLHL27, KLHL29, KLHL5, KLK6, KLRG1, KLRG2, KMO, KNDC1, KNL1, KPNA5, KRABD4, KRABD5, KRCC1, KREMEN1, KRR1, KRT1, KRT13, KRT14, KRT15, KRT16, KRT17, KRT19, KRT24, KRT32, KRT33A, KRT34, KRT36, KRT4, KRT5, KRT6A, KRT6B, KRT6C, KRT7, KRT74, KRT80, KRT81, KRT86, KRT9, KTN1, KYNU, L1CAM, LACC1, LACTB, LAD1, LAMA4, LAMP3, LAMTOR4, LAP3, LARP1B, LARP7, LCA5, LCAT, LCK, LDB1, LDHB, LDHD, LFNG, LGALS9, LGR6, LHFPL6, LHX3, LIF, LIFR, LIG4, LIMCH1, LIMK2, LIPG, LIPH, LMBRD2, LMNA, LMO1, LMO2, LONRF3, LOXL2, LPAR1, LPAR5, LPXN, LRATD1, LRATD2, LRFN1, LRG1, LRIF1, LRIG1, LRIG3, LRP1, LRP3, LRP4, LRRC34, LRRC49, LRRC61, LRRC8B, LRRCC1, LSM7, LSMEM1, LTB, LTB4R, LTBP2, LTV1, LUC7L3, LURAP1L, LY6E, LYNX1, LYPD1, LYRM1, LYSMD3, MAB21L4, MACC1, MACF1, MAFB, MAGEB17, MAK, MAK16, MALT1, MAML3, MAN1A1, MAN2A2, MANBA, MAOA, MAP1B, MAP2K2, MAP2K6, MAP3K1, MAP4K2, MAP6, MAP7D3, MAPK13, MAPK8IP2, MAPRE2, MAPT, MARK4, MASTL, MATN3, MB21D2, MBNL2, MCUB, MDFI, MDH2, MECR, MED13, MED27, MEGF10, MEGF9, MEIOC, MELTF, MET, METTL14, METTL22, METTL26, METTL27, MEX3B, MFAP3L, MFHAS1, MFN2, MFSD2A, MFSD8, MGAT4A, MGLL, MICAL2, MICB, MIER3, MINDY1, MINDY2, MIPEP, MIS18BP1, MITD1, MITF, MKNK2, MKX, MLF1, MLPH, MLST8, MMACHC, MMD, MMP1, MMP11, MMP13, MMP19, MMP24, MMP25, MMS19, MN1, MORC3, MORN2, MOSMO, MOSPD1, MOSPD3, MOXD1, MPG, MPHOSPH10, MPHOSPH9, MPND, MPPED1, MPPED2, MREG, MRM3, MRPL11, MRPL21, MRPL23, MRPL24, MRPL28, MRPL37, MRPL54, MRPS24, MRPS34, MSANTD2, MSANTD3, MSANTD4, MSH2, MSN, MST1, MSX1, MSX2, MT-ATP8, MT-CO3, MT-ND3, MT-ND6, MT1F, MTCH2, MTURN, MUC1, MUC12, MUSK, MX1, MX2, MXD1, MXD3, MXD4, MXI1, MXRA7, MYBL1, MYC, MYCBPAP, MYCL, MYG1, MYH15, MYLK, MYNN, MYO1F, MYPN, MYSM1, N4BP2, N4BP3, NAA38, NABP1, NAMPT, NAV1, NAV3, NAXE, NBN, NBPF11, NBPF12, NBPF15, NBPF20, NCAPD2, NCKAP5, NCOA7, NCR3LG1, NCS1, NDE1, NDRG1, NDRG3, NDRG4, NDUFA3, NDUFB10, NDUFB7, NDUFB8, NDUFB9, NDUFS6, NDUFV1, NEB, NECTIN1, NECTIN3, NECTIN4, NEDD1, NEDD4, NEFL, NEFM, NEMF, NEURL1B, NEURL3, NEXN, NFASC, NFAT5, NFATC1, NFATC4, NFE2L3, NFKB2, NFKBIA, NFKBID, NFKBIE, NFKBIZ, NFYB, NGEF, NGF, NGFR, NHERF1, NHS, NHSL2, NIBAN1, NIPAL1, NKD2, NKX2-1, NKX2-8, NKX6-1, NLRC5, NME4, NME7, NMI, NMNAT1, NNMT, NOC2L, NOC3L, NOCT, NOG, NOL8, NOP53, NOP58, NOTCH1, NOTCH3, NOTUM, NPAS2, NPAT, NPFFR1, NPIPA5, NPW, NR1D1, NR2C1, NR2F1, NRCAM, NRIP1, NRN1, NRP2, NRTN, NRXN2, NSG1, NSRP1, NSUN6, NT5C2, NT5C3A, NT5C3B, NT5DC2, NT5DC4, NT5E, NT5M, NTHL1, NTNG2, NTRK2, NUAK1, NUBP2, NUCB2, NUDCD1, NUDCD3, NUDT1, NUDT18, NUDT22, NUDT8, NUPR1, NXNL2, NXPH3, NXPH4, NYNRIN, OAS1, OAS2, OAS3, OAZ2, OBI1, OCLN, ODF2L, ODR4, OGFRL1, OLFM2, OLFML3, OLR1, ONECUT2, OPTN, OSBP2, OSBPL5, OSBPL8, OSGIN2, OSR2, OSTM1, OTUD6B, OTX1, OXTR, P2RX6, P2RY2, PACSIN3, PADI1, PADI3, PADI4, PAIP2B, PAK1IP1, PALM, PALM2AKAP2, PALMD, PALS1, PANX1, PAQR3, PARD3B, PARD6G, PARM1, PARP10, PARP12, PARP14, PARP6, PARP8, PARP9, PATL2, PAX5, PAX7, PAX9, PBDC1, PBX1, PBX4, PCGF5, PCM1, PCSK6, PDCD1LG2, PDCD4, PDE1C, PDE2A, PDE4A, PDE8A, PDGFA, PDGFB, PDGFC, PDK2, PDLIM3, PDLIM4, PDPN, PEAR1, PECR, PEMT, PERP, PEX5, PEX6, PFDN5, PFKL, PFKM, PGAM1, PGAP2, PGAP4, PGD, PGLYRP3, PGM2L1, PHACTR3, PHB2, PHF11, PHGDH, PHIP, PHLDA1, PHLDB1, PHLDB2, PHOSPHO1, PHTF1, PIGA, PIH1D1, PIK3C2B, PIK3CA, PIK3CD, PIR, PISD, PITPNM3, PIWIL2, PKD1L2, PKP1, PKP3, PLA2G2F, PLA2G4C, PLA2G4F, PLAAT2, PLAAT3, PLCB4, PLCD1, PLCD3, PLCH2, PLD2, PLEKHA4, PLEKHF1, PLEKHH3, PLEKHO1, PLIN2, PLIN4, PLK4, PLOD2, PLPP4, PLSCR1, PLXNA4, PLXNC1, PMAIP1, PMEPA1, PNKP, PNMA2, PNN, PNPLA4, PNPLA8, PNPT1, POGLUT1, POLD2, POLI, POLK, POLQ, POLR2E, POLR2J2, POLR2L, POLR3F, POPDC1, POPDC3, POR, POU2F3, PPARA, PPARGC1B, PPIG, PPIP5K1, PPL, PPM1B, PPM1H, PPM1K, PPOX, PPP1CA, PPP1R12A, PPP1R14B, PPP1R3B, PPP2R1A, PPP2R3A, PPP2R3C, PPP2R5D, PPP4R2, PRADC1, PRDM1, PRDM6, PRDM8, PRELID1, PREX1, PRH1, PRICKLE2, PRKAG1, PRKAG2, PRKAR2A, PRKCH, PRMT7, PRODH, PRP4K, PRPF38B, PRPF39, PRPF40A, PRPF8, PRRG1, PRRG2, PRRG4, PRRT4, PRRX2, PRSS22, PRSS23, PRSS3, PRUNE1, PRUNE2, PRX, PRXL2A, PSAPL1, PSCA, PSG4, PSG5, PSG9, PSMB3, PSMB6, PSMB9, PSMD13, PSMD2, PSORS1C1, PSRC1, PTAFR, PTBP2, PTCHD1, PTDSS1, PTER, PTGER2, PTGES2, PTHLH, PTK7, PTMA, PTP4A3, PTPMT1, PTPN12, PTPN21, PTPRR, PTPRZ1, PTTG1, PUM3, PUS7L, PVR, PXMP4, PYROXD1, QKI, QPCT, R3HCC1L, RAB11FIP2, RAB23, RAB25, RAB26, RAB27B, RAB38, RAB3IP, RAB40B, RAB4A, RAB7B, RAB8B, RACK1, RAD50, RAET1E, RAET1G, RAI1, RAI14, RAI2, RALGDS, RAPGEFL1, RARG, RASA4, RASAL1, RASEF, RASGRF1, RASGRF2, RASGRP3, RASSF1, RASSF10, RASSF5, RASSF8, RB1CC1, RBAK, RBBP8NL, RBM24, RBM25, RBM3, RBM41, RBM7, RCN1, RCOR2, RDH12, RDH14, RDM1, REEP3, RELB, REPS2, RESF1, RETREG1, REV3L, RFC5, RFLNA, RFTN1, RFX2, RGMB, RGPD1, RGPD5, RGPD8, RGS17, RHOU, RICTOR, RIF1, RIGI, RIMBP3, RIMS2, RIMS3, RIN1, RIOK2, RIPK2, RLF, RLIG1, RNASE7, RND3, RNF125, RNF144A, RNF146, RNF182, RNF187, RNF207, RNF223, RNF225, RNF6, RNPC3, RNPEP, ROBO3, ROBO4, ROCK1, ROCK2, ROGDI, ROR1, ROS1, RP1, RPAP2, RPAP3, RPF2, RPGR, RPL10, RPL10A, RPL12, RPL13, RPL13A, RPL14, RPL15, RPL18, RPL18A, RPL19, RPL21, RPL24, RPL27, RPL27A, RPL28, RPL29, RPL3, RPL30, RPL32, RPL35, RPL35A, RPL36, RPL37A, RPL38, RPL39, RPL4, RPL41, RPL7A, RPL8, RPL9, RPLP0, RPLP1, RPLP2, RPRM, RPS11, RPS13, RPS14, RPS15, RPS16, RPS18, RPS2, RPS20, RPS21, RPS23, RPS26, RPS27, RPS28, RPS29, RPS3, RPS3A, RPS5, RPS6, RPS6KA1, RPS6KB2, RPS6KL1, RPS7, RPS8, RPS9, RPSA, RPSA2, RPUSD3, RRP15, RSAD2, RSF1, RSRC2, RSRP1, RTKN2, RTL10, RTL5, RTL9, RTN1, RTN4IP1, RTP3, RTP4, RUNX1, RUSC2, RUSF1, RUVBL2, RXRA, S100A10, S100A11, S100A14, S100A2, S100P, S1PR1, S1PR3, S1PR5, SAA1, SACK1F, SACS, SALL2, SAMD12, SAMD4A, SAMD9, SAMD9L, SAMHD1, SAMM50, SASH1, SASS6, SATB2, SBDS, SBSPON, SCAPER, SCART1, SCCPDH, SCG2, SCGN, SCHIP1, SCML2, SCNN1G, SCYL2, SDC1, SDCBP, SDCBP2, SDHAF4, SDHB, SDK2, SDR16C5, SEC62, SECISBP2L, SEL1L, SEMA3A, SEMA3B, SEMA3C, SEMA3D, SEMA3F, SEMA4A, SEMA6B, SEMA7A, SENP6, SENP7, SERGEF, SERHL2, SERPINA1, SERPINB1, SERPINB5, SERPINB8, SERPINE2, SESN3, SETDB2, SF3B5, SFN, SFR1, SGK1, SGMS2, SGO2, SGTB, SH2B2, SH2D3C, SH3BGRL2, SH3BP1, SH3KBP1, SH3RF3, SHC3, SHE, SHFL, SHISA2, SHISAL1, SHMT2, SHOC1, SHROOM2, SIDT2, SIRPB2, SIRT2, SIRT3, SIX4, SKIL, SLC10A6, SLC12A7, SLC15A3, SLC16A10, SLC16A3, SLC19A3, SLC1A1, SLC1A2, SLC1A3, SLC22A1, SLC22A23, SLC25A10, SLC25A15, SLC25A21, SLC25A24, SLC25A3, SLC25A37, SLC25A39, SLC25A48, SLC25A5, SLC25A6, SLC27A1, SLC27A3, SLC2A1, SLC2A4, SLC30A1, SLC33A2, SLC35A3, SLC35D1, SLC36A4, SLC39A10, SLC39A8, SLC41A2, SLC43A3, SLC47A1, SLC4A10, SLC4A11, SLC5A3, SLC6A3, SLC6A6, SLC7A1, SLC7A11, SLC7A2, SLC7A7, SLC7A8, SLC8A3, SLC9A2, SLC9A7, SLC9B2, SLCO1B3, SLCO2A1, SLF1, SLF2, SLFN12, SLFN5, SLMAP, SLTM, SMAP2, SMARCAD1, SMARCD3, SMC1B, SMC2, SMC3, SMC4, SMC5, SMC6, SMCHD1, SMIM15, SMIM22, SMO, SMOC1, SMOX, SMPD2, SMPD3, SMTNL1, SNAP25, SNAPC1, SND1, SNN, SNRK, SNRNP25, SNRPD2, SNTA1, SNX10, SNX16, SNX17, SOCS1, SOCS5, SOCS6, SOD2, SORBS1, SORD, SORL1, SOST, SOWAHB, SOX2, SOX30, SOX9, SP100, SP110, SPACA9, SPAG1, SPARC, SPART, SPATS2L, SPC24, SPDL1, SPEG, SPINK5, SPINK6, SPOCD1, SPOCK1, SPOPL, SPRED3, SPRR1A, SPRR1B, SPRY1, SPRY2, SPRY3, SPRYD3, SPRYD4, SPSB4, SPTB, SPTBN5, SRC, SREBF1, SREK1, SREK1IP1, SRFBP1, SRPX2, SRRM3, SSBP2, SSBP3, SSBP4, SSH3, SSPN, SSRP1, ST3GAL3, ST3GAL5, ST6GALNAC2, ST6GALNAC5, STAG1, STAMBPL1, STAT1, STC1, STC2, STEAP2, STK16, STK3, STN1, STOX1, STRA6, STS, STX10, STX11, STX1A, STXBP3, STYK1, STYX, SUCLA2, SUCLG1, SUCO, SUGCT, SUN3, SUOX, SUSD1, SUSD2, SUSD4, SUV39H1, SUZ12, SYCP2, SYK, SYNGR1, SYNGR3, SYT11, SYT14, SYT16, SYTL1, SYTL2, TACC2, TAF1A, TAF1D, TAF4B, TAFA3, TAP1, TAP2, TBC1D9, TBCD, TBK1, TBL3, TBX1, TBX15, TBX18, TBX3, TCEA3, TCEAL1, TCF7L1, TCHH, TCP11L1, TDRD7, TEAD1, TEAD2, TEC, TEKT1, TEKT2, TENM2, TENT5C, TEX22, TEX30, TFAM, TFDP2, TFPI, TGFB2, TGFBR1, TGM1, TGM2, TGM4, THAP10, THAP4, THAP9, THEM5, THOC1, THOP1, THRA, THSD4, THUMPD2, TIMM50, TIMM8B, TIMP2, TINAGL1, TIPE1, TJP1, TK1, TKFC, TKT, TLCD4, TLE2, TLK2, TLR3, TLR6, TM7SF2, TMC5, TMC8, TMCC3, TMED5, TMEM117, TMEM132A, TMEM134, TMEM139, TMEM140, TMEM156, TMEM160, TMEM161A, TMEM183A, TMEM187, TMEM255B, TMEM37, TMEM52B, TMEM62, TMEM63C, TMF1, TMOD1, TMPRSS2, TMPRSS3, TNF, TNFAIP3, TNFRSF12A, TNFRSF18, TNFRSF19, TNFRSF1A, TNFRSF1B, TNFRSF9, TNFSF15, TNFSF9, TNIK, TNIP1, TNS1, TNS4, TOGARAM1, TOM1L2, TOMM22, TOP1MT, TOPBP1, TP53, TP53INP1, TP63, TP73, TPBGL, TPD52L1, TPI1, TPK1, TPM1, TPR, TPST2, TRABD2A, TRAF1, TRAF3, TRAF7, TRANK1, TRAP1, TRHDE, TRIM14, TRIM21, TRIM22, TRIM23, TRIM28, TRIM29, TRIM31, TRIM33, TRIM36, TRIM5, TRIM69, TRIM8, TRIML2, TRIO, TRIP11, TRMT10A, TRMT10C, TRMT13, TRNT1, TRPC1, TRPC6, TRPT1, TRPV1, TRPV6, TRUB2, TSPAN11, TSPAN2, TSPAN8, TTC14, TTC22, TTK, TTLL12, TTLL7, TUBB2B, TUFM, TWSG1, TXK, TXNDC9, TXNIP, TYMP, TYSND1, TYW5, UACA, UAP1, UBA7, UBE2G1, UBE2L6, UBXN6, UCP2, UEVLD, UFM1, UGGT2, UGP2, UNC119, UNC13A, UNC13D, UNC45A, UNC5A, UNKL, UPF2, UPF3B, UQCC5, UQCRC1, USH1G, USP1, USP12, USP15, USP16, USP18, USP25, USP38, USP43, USP5, USP51, USP53, UTP14C, UTP23, UTRN, VANGL2, VASP, VAV1, VCAN, VCPIP1, VEGFA, VEGFC, VEPH1, VGLL3, VIM, VIT, VMAC, VPS13A, VPS37D, VPS50, VPS51, VSTM2L, VTCN1, VWA5A, VWF, WASHC4, WDHD1, WDPCP, WDR18, WDR31, WDR54, WDR89, WFDC2, WFDC3, WIPF1, WLS, WNT10A, WNT2B, WNT3A, WNT5B, WWC1, WWC2, WWOX, WWTR1, XAF1, XDH, XRCC2, XRN1, XTBD1, YBX1, YWHAQ, ZBED8L, ZBTB10, ZBTB2, ZBTB21, ZBTB35, ZBTB41, ZBTB7C, ZC3H12A, ZC3H12C, ZC3H8, ZCCHC2, ZDHHC21, ZEB1, ZEB2, ZFHX4, ZFP3, ZFP42, ZGRF1, ZHX2, ZMIZ2, ZNF10, ZNF107, ZNF114, ZNF12, ZNF140, ZNF146, ZNF165, ZNF180, ZNF181, ZNF182, ZNF185, ZNF19, ZNF195, ZNF197, ZNF200, ZNF219, ZNF230, ZNF26, ZNF267, ZNF268, ZNF280C, ZNF286A, ZNF292, ZNF302, ZNF311, ZNF322, ZNF33A, ZNF33B, ZNF34, ZNF354A, ZNF354B, ZNF367, ZNF37A, ZNF385A, ZNF395, ZNF41, ZNF430, ZNF431, ZNF480, ZNF510, ZNF516, ZNF518A, ZNF519, ZNF550, ZNF581, ZNF594, ZNF599, ZNF605, ZNF608, ZNF638, ZNF644, ZNF654, ZNF670, ZNF674, ZNF678, ZNF680, ZNF703, ZNF714, ZNF721, ZNF750, ZNF75A, ZNF780A, ZNF800, ZNF84, ZNF860, ZNF879, ZNF92, ZNFX1, ZNRF2, ZWILCH, ZXDB
